Paper: PMC12081440
Gene lists read by software from the paper's tables and supplementary files (Rummagene). Names were converted to human gene symbols, whatever the organism studied; row order is not kept.

Column: fcimb-15-1580958.nxml-Table_1-Gene_name
Genes (62): CASP1, CASP10, CASP12, CASP14, CASP2, CASP3, CASP4, CASP5, CASP6, CASP7, CASP8, CASP9, CD27, CD274, CD40, CD40LG, CD70, EDA, EDA2R, EDAR, FAS, FASLG, LTA, LTB, LTBR, NGFR, PDCD1, PDCD1LG2, RELT, TNF, TNFRSF10A, TNFRSF10B, TNFRSF10C, TNFRSF10D, TNFRSF11A, TNFRSF11B, TNFRSF12A, TNFRSF13B, TNFRSF13C, TNFRSF14, TNFRSF17, TNFRSF18, TNFRSF19, TNFRSF1A, TNFRSF1B, TNFRSF21, TNFRSF25, TNFRSF4, TNFRSF6B, TNFRSF8, TNFRSF9, TNFSF10, TNFSF11, TNFSF12, TNFSF13, TNFSF13B, TNFSF14, TNFSF15, TNFSF18, TNFSF4, TNFSF8, TNFSF9

Column: fcimb-15-1580958.nxml-Table_1-Ensembl_gene_ID
Genes (61): CASP1, CASP10, CASP14, CASP2, CASP3, CASP4, CASP5, CASP6, CASP7, CASP8, CASP9, CD27, CD274, CD40, CD40LG, CD70, EDA, EDA2R, EDAR, FAS, FASLG, LTA, LTB, LTBR, NGFR, PDCD1, PDCD1LG2, RELT, TNF, TNFRSF10A, TNFRSF10B, TNFRSF10C, TNFRSF10D, TNFRSF11A, TNFRSF11B, TNFRSF12A, TNFRSF13B, TNFRSF13C, TNFRSF14, TNFRSF17, TNFRSF18, TNFRSF19, TNFRSF1A, TNFRSF1B, TNFRSF21, TNFRSF25, TNFRSF4, TNFRSF6B, TNFRSF8, TNFRSF9, TNFSF10, TNFSF11, TNFSF12, TNFSF13, TNFSF13B, TNFSF14, TNFSF15, TNFSF18, TNFSF4, TNFSF8, TNFSF9

Column: fcimb-15-1580958.nxml-Table_2-Gene_name; fcimb-15-1580958.nxml-Table_2-Ensembl_gene_ID
Genes (76): ACTB, APAF1, BAK1, BAX, BID, CAMK2A, CAPN1, CHMP2A, CHMP2B, CHMP3, CHMP4A, CHMP4B, CHMP4C, CHMP6, CYBB, CYCS, DFFB, DHX33, DNM1L, FADD, FTH1, GLUD1, GLUL, GSDMD, HMGB1, HSP90AA1, HSP90AB1, HSP90B1, IFNA1, IFNA10, IFNA13, IFNA14, IFNA16, IFNA17, IFNA2, IFNA21, IFNA4, IFNA5, IFNA6, IFNA7, IFNA8, IFNB1, IKBKE, IL18, IL1A, IL1B, IL33, IRF3, IRF7, LMNA, LOX, MAPK8, MAVS, MLKL, NLRP3, NOD2, OAS1, PARP1, PGAM5, PLA2G4A, PPID, PYCARD, PYGL, RIPK1, RIPK3, RNASEL, ROS1, SLC25A4, SMPD1, SPTAN1, TANK, TBK1, TRAF3, TRAP1, TRPM7, VDAC1
